Paper: PMC11803284
Source: Rummagene, which extracts columns of genes from supplementary tables. Genes are given as human symbols even where the study used another organism, and not in the table's order.

Column: EPI4-10-222.nxml-TABLE_1-Gene
Genes (5): CACNA1A SCN1A TUBA1A NAA15 BPTF
